Paper: PMC7906987 (part 1 of 2)
Gene lists read by software from the paper's tables and supplementary files (Rummagene). Names were converted to human gene symbols, whatever the organism studied; row order is not kept.

Column: Table_1.XLSX-S_Table_2-Unnamed_0
Caption: change disease (MCD) were obtained from Nephroseq (https://www.nephroseq.org/) and PubMed and downloaded from GEO (**Supplementary Table 1**)  Click here for additional data file
Genes (615): AASS ABHD2 ACADM ACOX2 ACTA2 ACTN1 ADAM8 ADRB2 ADSL AEBP1 AFM AHR AIF1 AKAP11 AKAP3 AKAP9 ALAS1 ALDH2 ALDH3A2 ALDH6A1 ALDOB ALKBH1 ALOX5 AMOTL2 AMT ANK2 ANKRD46 ANXA6 AOAH APOC1 APPBP2 ARB2A ARHGAP4 ARHGAP45 ARHGAP5 ARHGEF10 ARHGEF18 ARID5A ARID5B ARL3 ARL4C ARPC1B ARPC2 ARSF ASPA ASPHD1 ATP6V0E1 ATRN AUH B3GALT2 BAIAP2 BAX BAZ2B BCL2 BCL2A1 BECN1 BHMT BID BIRC3 BLTP1 BMP7 BMPR1A BST1 BTG1 BTG2 BTG3 C1QB C3AR1 CA2 CACNB2 CALCOCO1 CAMK2G CAMLG CAND1 CAPZA1 CASP3 CBFA2T2 CBLB CCL4 CCL5 CCT6A CD14 CD163 CD164 CD247 CD300A CD3D CD48 CD52 CD53 CD58 CDC14A CDC34 CDKN2C CDR2L CFD CFP CHAF1B CHP2 CHST15 CHST7 CIRBP CLASP1 CLCN3 CLCN6 CLEC10A CLIC1 CLIP1 CNIH3 CNOT1 CNPY2 COL16A1 COL1A2 COL5A2 COL6A2 COL6A3 COL9A1 COMP COQ2 CORO1A COX7A2 CPE CPSF4 CR1 CR2 CREBL2 CREBZF CRIP1 CRLF1 CRTAP CRYAA CSF1R CSK CSNK1E CST6 CST7 CSTA CSTB CTH CTNNBIP1 CTNND1 CTRC CTSS CX3CR1 CXCL6 CYB5A CYBB CYP27B1 DAB2 DAP3 DAPK1 DBP DCAF8 DDB2 DDC DDX42 DIDO1 DIO1 DIP2C DKK3 DLD DLEC1 DLG2 DNMT1 DOCK1 DOCK2 DOK2 DOP1A DPP6 DTX4 DTYMK DUS4L DYRK2 DZIP3 E2F3 EDNRB EFEMP1 EGF EHBP1 EIF4E2 ELF2 EMG1 ENPEP EPHA7 EPHX2 ERBB4 ERCC8 EVI2B EXPH5 EXT1 EZR FAAH FABP1 FADS1 FADS3 FAM13A FAM168B FAM20B FAM89B FAS FBN1 FBP1 FBXL5 FBXO21 FCER1G FCHO1 FCN1 FDPS FGF9 FGFR2 FGFR4 FHL2 FLI1 FLRT2 FLT3LG FMO3 FMO4 FN1 FRY FXN FYN FZD2 FZD7 FZD9 G0S2 GABRA1 GALC GALNT1 GATA2 GATM GCC2 GFUS GHR GJA8 GK GLA GLS GLYAT GMPR GNA15 GNB2 GOLGA4 GOLGB1 GPD1L GPM6B GPRASP1 GPX1 GRHPR GRK5 GSTA1 GSTA4 GTF2H5 GUCY1A1 GUK1 GULP1 GYG2 GYPC GZMA GZMB GZMH HAAO HBB HCK HCLS1 HIPK3 HLA-DMA HLA-DMB HLA-DPA1 HLA-DQB1 HLA-DRA HNF4G HOMER3 HOXB6 HOXD1 HPD HPGD HRG HSPA1L HSPA9 HTRA1 ICAM3 IFI30 IFNAR2 IFNGR2 IFT88 IGF1 IGFBP6 IGSF6 IL10RA IL18 IRF8 ITGAL ITGAM ITGB2 ITIH3 ITSN1 JAG1 JARID2 KANK1 KBTBD11 KBTBD2 KCTD12 KCTD2 KDM3B KL KYAT1 LAGE3 LAMA3 LANCL1 LAPTM5 LCK LCP2 LOX LPL LRPPRC LRRTM2 LSM7 LST1 LTB LTBP1 LTF LUM LY86 LYN LYPD1 LYZ MAFK MAGI2 MAN2B1 MAOA MAP2K1 MAP7 MAPK1 MARCO MARF1 MATCAP2 MATR3 MBTPS2 MCAM MDFIC MECP2 METAP1 MFGE8 MFNG MGLL MGP MID1 MME MPG MPP3 MPPED1 MRAS MRPL33 MTMR3 MVP MXRA5 MYL6 MYO1F MYOZ3 MYRIP N4BP2L1 NCF2 NCOA1 NDN NDRG1 NDUFS1 NEBL NEDD4L NEDD9 NEFM NEK9 NFASC NHERF1 NHP2 NPHS1 NR3C2 NRXN1 NUCB1 NUDT1 NUP93 OCA2 OCRL ODC1 OLFML2A OLFML2B OLR1 OPA1 OXSR1 PAPSS1 PC PCM1 PCMTD2 PCNT PDE8A PDIA4 PDK2 PDLIM1 PER2 PEX19 PGAP1 PGF PHLDA2 PHYHIP PIK3R4 PKP4 PLA2G4A PLA2G7 PLCE1 PLEKHO2 PLG PLTP PMM2 PMP22 POGZ POLD3 POLD4 POLR2B PPIB PPIC PRF1 PRKAR2B PRKCI PRKG1 PRKX PROCR PRODH2 PROS1 PRPF19 PRSS23 PSIP1 PSMA7 PSMB4 PTCH1 PTH1R PTPN14 PTPN6 PTPRC PTPRCAP PTPRD PTPRO PUM2 R3HDM2 RAB11FIP2 RAB35 RAC2 RASSF2 RDX RERE RETREG1 RFC1 RFC2 RGS10 RGS19 RGS5 RHBDD3 RIDA RNASE6 RNASEH1 ROCK2 RPL13 RPL27 RPL39L RPS19 RPS21 RPS6KA3 RPS6KB1 RPS9 RRAGB RSBN1 RTN1 RYR3 S100A4 SAC3D1 SALL2 SAXO6 SCAPER SEC31B SEC61B SEL1L SELENOW SERPINA6 SERPINB9 SERPINF1 SERPINI2 SHANK2 SHC1 SIRPA SLA SLC11A1 SLC16A2 SLC16A5 SLC1A6 SLC26A4 SLC27A2 SLC2A2 SLC6A2 SLC7A8 SMAD4 SMAGP SMARCA2 SMARCD2 SMPDL3A SNN SNTA1 SNX27 SOS1 SOS2 SOX4 SPTAN1 SPTB SRGN SRPK2 SSR2 SSR4 ST13 STAB1 STAC STK10 STK4 STOML1 STS STX6 STX7 SUCLG2 SYNE2 SYNM SYT11 TACC2 TAGLN TCIRG1 TEAD4 TERF1 TERF2 TES TGFBI THBS1 TKT TLE2 TLR1 TLR2 TM9SF4 TMED9 TMEM184B TMSB10 TNF TNFAIP8 TNFRSF1B TNFRSF8 TNNI1 TNNT2 TNS2 TOGARAM1 TPD52 TPM1 TRAF3IP3 TRAPPC10 TRIM33 TRMT1 TRO TSC22D3 TSLIG3A TSPO TSPYL4 TSPYL5 TSR1 TUBA1A TUBA1B TUBA4A TUBB2B TUG1 TUT4 TWF2 TWIST1 TXNIP TYROBP UBFD1 UBL3 UCHL1 UCP2 USP2 USP9X VAMP2 VASH1 VCAN VDAC1 VEGFC VPS13D VPS26A VPS52 VSIG4 WASF3 WDFY3 WEE1 WIPF1 WIPI1 WNT5A WT1 WWOX WWP1 WWTR1 YARS2 ZAP70 ZC3H7B ZDHHC3 ZFP36L1 ZFP37 ZKSCAN3 ZMYM4 ZMYND11 ZNF124 ZNF443 ZNF451 ZNF609 ZNF804A ZNF91

Column: Table_1.XLSX-S_Table_3-S_Table_3_-_Meta_pvalue_adj_and_es_selected_FDR_corrected_es0_6
Caption: change disease (MCD) were obtained from Nephroseq (https://www.nephroseq.org/) and PubMed and downloaded from GEO (**Supplementary Table 1**)  Click here for additional data file
Genes (1801): A2M ABCA4 ABCC10 ABCC6 ABCC8 ABCG2 ABHD2 ABLIM1 ABTB2 ACAA1 ACACB ACBD4 ACKR1 ACOT11 ACOT13 ACOX2 ACRV1 ACSBG1 ACSL4 ACSL5 ACTB ACTG1 ACTN1 ACTR10 ACTR1A ACTR1B ACTR2 ACTR3 ACVR2B ADA2 ADAM10 ADAM17 ADAM9 ADAMTS1 ADAMTSL2 ADAMTSL3 ADAP1 ADAR ADGRG1 ADGRG6 ADGRL2 ADM2 ADNP ADRA1B ADRA2B AEBP1 AGA AGFG1 AGPAT3 AGPS AGR2 AGXT AHCY AHR AIDA AKAP12 AKR1B1 ALAD ALDH18A1 ALDH1A1 ALDH1L1 ALDH2 ALDH3A2 ALDH6A1 ALDOB ALK ALOX5 ALOX5AP ALOXE3 ALPL ALPP ALS2CL AMMECR1 AMN AMPH AMT ANKMY2 ANXA1 ANXA11 ANXA2 ANXA3 ANXA4 ANXA5 ANXA7 AP1S2 AP2B1 AP2M1 APBA1 APLP2 APOBEC2 APOL1 APOM APP AQR ARAP2 ARC AREL1 ARF4 ARFGAP3 ARFIP1 ARFIP2 ARG2 ARHGAP15 ARHGAP29 ARHGDIB ARHGEF16 ARHGEF4 ARL4C ARL6IP5 ARPC1B ARPC2 ARPC5 ARSF ART3 ARTN ASB6 ASB9 ASCC1 ASCC3 ASCL3 ASF1A ASNS ASPA ATAD2B ATF7 ATG5 ATIC ATOH1 ATP10B ATP10D ATP1A3 ATP2B2 ATP2B3 ATP2B4 ATP4B ATP9A ATR ATRX ATXN2L AURKC AVPI1 AVPR2 AZGP1 AZIN1 B2M B4GALT5 BAG5 BAIAP2 BANF1 BAX BAZ1A BAZ2B BCAP31 BCL2L10 BCL7C BCLAF1 BDH2 BECN1 BEGAIN BHLHE41 BHMT2 BIRC3 BLNK BLVRA BMS1 BMX BNIP2 BPHL BRD3 BRD7 BRD9 BRSK2 BST2 BTBD1 BTBD3 BTF3 BTN3A2 BTN3A3 BTNL3 BUB3 BZW2 C1GALT1C1 C1QA C1QB C1R C1RL C1S C2 C2CD2 C3 CA2 CA8 CACNA1C CACNA1F CACNA1G CACNA1H CACNA1I CACNB1 CACNB2 CALCOCO2 CALCR CALCRL CALM2 CALML3 CALU CAMK2A CAMK2G CAP1 CAP2 CAPN2 CAPNS1 CAPRIN1 CAPZA1 CAPZB CASK CASP1 CASP3 CASP4 CASP6 CASP8 CASP8AP2 CAST CAV3 CAVIN3 CBX1 CBX3 CBX5 CBX6 CCDC106 CCDC15 CCDC28B CCDC90B CCDC91 CCL19 CCL21 CCL24 CCL5 CCNA1 CCND2 CCS CCT2 CCT4 CCT5 CCT6A CCT6B CD163 CD177 CD2 CD24 CD2AP CD3D CD44 CD47 CD48 CD52 CD53 CD58 CD59 CD63 CD70 CD74 CD81 CD83 CDC123 CDC14A CDC25B CDCP1 CDH3 CDH6 CDKL1 CDKN1B CDX1 CDX2 CEL CELA2B CELSR3 CFAP45 CFB CFH CFI CHAC1 CHAD CHD2 CHD5 CHGA CHPT1 CHRNA1 CHRNB2 CHST15 CIDEB CIDEC CISH CKAP2 CKAP4 CKM CLCN3 CLCN6 CLDN14 CLDN15 CLDN3 CLEC2B CLEC4M CLIC1 CLIC2 CLPTM1 CLU CMPK1 CMTM6 CNGB1 CNGB3 CNNM2 CNOT6 CNOT8 COG5 COL11A2 COL15A1 COL1A2 COL3A1 COL4A1 COL4A2 COL6A3 COPB1 COPB2 CORO1A CORO1C COX6A2 COXFA4L2 CPA3 CPD CPNE6 CPVL CRABP1 CRAT CREB3L2 CRELD2 CRLF3 CRMP1 CRTC1 CRY2 CRYBB3 CRYL1 CRYM CSF1R CSGALNACT1 CSHL1 CSN3 CSNK1G3 CSPP1 CST1 CSTA CSTB CSTF3 CTAG2 CTCF CTH CTNNA1 CTNNA3 CTNNBIP1 CTNND1 CTRC CTSD CTSO CTSS CTSV CTSZ CUL2 CUL4A CUX2 CX3CR1 CXADR CXCL12 CXCL6 CXCL9 CXCR4 CYB5A CYB5R4 CYBB CYC1 CYFIP1 CYFIP2 CYP1A2 CYP27B1 CYP2A13 CYP3A4 CYP3A43 CYP4A11 CYP4F3 CYTH3 DAO DAPK2 DBN1 DCK DCLK1 DCP2 DCTD DCTPP1 DCXR DDB2 DDOST DDR1 DDX23 DDX25 DDX41 DDX60 DECR2 DEK DENND1A DENND5B DENR DGKQ DHODH DHRS12 DHRS3 DHX15 DHX40 DIO1 DIO2 DIP2C DKC1 DKKL1 DLG5 DLGAP2 DLX5 DNAH3 DNAI1 DNAI2 DNAJB5 DNAJC10 DNASE1 DNASE1L1 DNM1L DNMT1 DNMT3L DNTTIP2 DOCK2 DOCK5 DOK3 DPAGT1 DPEP3 DPF2 DPY19L1 DPYS DPYSL2 DRD2 DRP2 DSC3 DSCAM DSE DSTN DTNB DUSP12 DUSP22 DYNLL1 DYNLT1 EAF2 EBP ECE1 ECHDC2 ECSIT ECT2 EDN3 EEIG1 EFEMP1 EFHC1 EFHD1 EFNB2 EGF EGR4 EIF3B EIF3D EIF3J EIF4A3 EIF4G2 EIF4G3 EIF5B ELAVL3 ELF1 ELK1 ELL ELN ELOA2 EML1 EMP3 EMX1 EN1 ENAH ENO3 EPB41L2 EPM2A EPRS1 EPYC ERF ERGIC2 ESF1 ESRRA ESYT1 ETNPPL ETV7 EVI2A EVI2B EVX1 EXOC1 EXOC2 EXT1 EXTL1 EXTL2 EYA2 EZH2 F11 F9 FAAH FAIM FAM117A FAM131A FAM131B FAM13B FAM163A FAM3A FAM76A FANCL FARP1 FAS FAT1 FBN1 FBP1 FBRS FBXO21 FBXO40 FCER1A FCER1G FCGR2B FCHSD2 FCN1 FEV FGF13 FGF23 FGF3 FGFBP1 FGL2 FHL1 FHL2 FIG4 FKBP11 FKBP3 FKBP6 FLII FLNA FLRT1 FLRT3 FMO3 FN1 FN3K FNBP1 FNDC8 FNTA FOSL1 FOXA2 FOXB1 FOXH1 FOXL1 FOXO4 FOXRED2 FRMPD1 FRZB FSHB FSTL1 FTCD FUT4 FUT8 FUZ FXR2 FXYD5 FYCO1 FZD5 FZD6 G0S2 G6PC1 GAB2 GABBR2 GABRR2 GAD1 GAL3ST1 GALK1 GALNT1 GALNT7 GALR3 GAR1 GART GATA4 GATM GBP2 GCA GCDH GCK GEMIN7 GFPT1 GFRA4 GH1 GHR GHSR GIMAP4 GIMAP6 GIPR GJA8 GK GKN1 GLI3 GLIPR1 GLRX5 GLUL GMDS GMFG GNAI2 GNAI3 GNB1 GNB2 GNB3 GNG12 GNG7 GNL3 GNMT GNPAT GNPTAB GOLGA3 GORASP2 GP9 GPC3 GPC4 GPER1 GPI GPNMB GPR143 GPR15 GPR21 GPR3 GPR31 GPR37 GPS1 GPT GPX7 GREB1 GRHPR GRIK4 GRIN1 GRM1 GRM2 GRM3 GRN GRPEL1 GSG1 GSTA1 GSTA3 GSTM5 GTF2A2 GTF2E1 GTF3C3 GUCA1B GUCA2A GUCY1A1 GUCY1B1 GYPA GYPC GYS2 GZMA GZMK H1-5 H2BC13 H2BC3 H3C11 H4C2 H4C4 HAAO HACD2 HADH HAGH HAO2 HAP1 HARS2 HBQ1 HCK HCLS1 HDAC1 HDAC2 HDAC6 HDHD3 HEATR1 HECW1 HEMK1 HEXB HGFAC HHAT HIC2 HIF1A HIF3A HLA-A HLA-B HLA-C HLA-DMA HLA-DMB HLA-DPA1 HLA-DPB1 HLA-DQB1 HLA-DRA HLA-DRB1 HLA-E HLA-F HLA-G HMG20A HMGB3 HMGN3 HMGN4 HMGXB4 HNF4A HNMT HNRNPA1 HNRNPA2B1 HNRNPAB HNRNPH3 HNRNPR HOMER2 HOXA4 HOXB1 HOXC13 HPGD HPRT1 HR HRG HRH2 HRH3 HSBP1 HSD11B2 HSD17B14 HSD17B3 HSF1 HSF4 HSP90AB1 HSP90B1 HSPA5 HSPB8 HTATIP2 HTR1A HTR4 HYAL1 HYOU1 ICE1 ICE2 ICOSLG ID1 ID3 IDE IFI16 IFI30 IFI35 IFITM1 IFITM2 IFITM3 IFNGR1 IFNGR2 IFRD1 IGFBP6 IGSF3 IGSF6 IKBKB IL10RA IL10RB IL13RA1 IL17A IL17RC IL18 IL1R1 IL1RAPL1 IL21 IL22 IL25 IL32 IL7 IMPDH2 INA INHA INO80D INPP4B INPP5A INPP5F INPP5J INSL5 INTS8 INTS9 IP6K2 IQGAP1 IRF8 IRF9 ISOC2 ITFG1 ITGA10 ITGA2B ITGAV ITGB2 ITGB3 ITGB6 ITGB8 ITM2C ITPA ITPKC JCAD JCHAIN JMJD4 JPT1 JRKL JTB KARS1 KCNA4 KCNE1 KCNJ10 KCNQ4 KCTD12 KCTD13 KDELR1 KDELR2 KDELR3 KDM3B KDM5A KDM5B KHK KIAA0319 KIDINS220 KIF2A KIFAP3 KIR2DS4 KISS1 KL KLC2 KLF2 KLF9 KLHDC8A KLHL3 KLK1 KLK13 KLK14 KLK8 KLRB1 KMT5B KNG1 KPNA2 KPNB1 KRR1 KRT18 KRT19 KRT31 KRT34 KRT37 KRT4 KYAT1 LAMA5 LAMB1 LAMC1 LANCL2 LAPTM4A LAPTM4B LAPTM5 LASP1 LBR LCN2 LCP1 LCP2 LDHA LEP LGALS1 LGALS3BP LGALS8 LGI1 LHFPL6 LHPP LIN7A LIPA LIPE LLGL1 LMF1 LMTK1 LMTK2 LONRF3 LOXL1 LPA LPAR6 LPCAT1 LPGAT1 LPXN LRIT1 LRPAP1 LRRC1 LRRC3 LRRC49 LRRC59 LRRTM2 LSM1 LST1 LTB LTF LUC7L2 LUM LXN LY6E LY6G6D LY86 LY96 LYN LYZ M6PR MACF1 MACROD1 MACROH2A1 MAGED1 MAGI1 MAGI2 MALT1 MAN1B1 MAN2B1 MANF MANSC1 MAP2K3 MAP3K10 MAP3K12 MAP3K5 MAP3K7 MAP4K4 MAP4K5 MAPK1 MAPK8IP2 MAPK8IP3 MAPKAPK3 MAPRE1 MAPRE3 MAPT MARCKS MARCKSL1 MASP2 MAST2 MB MBD4 MBOAT7 MCM3 MCUB MCUR1 MDFI MDFIC ME1 MEAF6 MED17 MED23 MED31 MED4 MEF2D MEIS2 MELTF MEP1B MEST METTL1 MFAP1 MFSD1 MGAT4B MGP MID1 MINK1 MKRN1 MLLT3 MLX MMD MMP25 MMP7 MNDA MORN1 MPC1 MPL MPZL1 MRPL46 MRTFB MS4A4A MS4A5 MS4A6A MSH4 MSN MSRA MT3 MTERF4 MTF2 MTHFD2 MTHFR MTMR1 MTMR8 MTREX MTSS1 MTSS2 MUC1 MUC6 MUC7 MUSK MYBPC3 MYCBP2 MYD88 MYH10 MYH14 MYL7 MYO1D MYO5C MYO7A MYOC MYOD1 MYOF MYOM2 MYOT NAB2 NAE1 NAGLU NAP1L1 NAP1L3 NAP1L4 NARS1 NAT10 NBEA NBN NCBP2 NCF2 NCK1 NCR1 NDOR1 NDUFAB1 NDUFB1 NDUFC1 NECAB3 NECAP2 NECTIN1 NENF NEU1 NEU3 NEUROD4 NEUROD6 NFATC4 NHERF4 NIBAN1 NID2 NIPBL NIPSNAP2 NKX2-5 NLGN3 NLGN4X NMI NMT2 NNMT NOCT NOL8 NOP10 NOTCH2 NOVA2 NOX1 NPC2 NPEPPS NPFF NPHP1 NPHS1 NPPA NPPC NPR3 NPTX1 NPY1R NQO2 NR0B2 NR1I2 NR1I3 NR2F2 NR6A1 NRL NRP1 NSF NSMAF NSUN5 NT5M NUAK1 NUCB2 NUCLEOLIN NUP107 NUP133 NUP155 NUP205 NUP37 NUP43 NUP85 NUP93 NXF1 NXN OBI1 OCEL1 OFD1 OGFOD2 OMG ONECUT2 OPRPN OR10J1 OR12D2 OR1D2 OR1G1 OR2F2 OR7C1 OSMR OSTF1 OVOL1 OXT P2RX2 P3H1 P4HA1 P4HB PABPC3 PAK2 PAK4 PALM PAM PANX1 PAOX PAPOLA PAPPA PAPSS1 PARD6A PARN PARP1 PARP12 PARP8 PARVA PAX3 PAXIP1 PBLD PCDH1 PCDHB1 PCIF1 PCK2 PCSK2 PCYT2 PDC PDCD1 PDCD4 PDCL PDE1B PDE4D PDGFB PDIA2 PDIA3 PDIA4 PDIA5 PDIA6 PDK2 PDLIM1 PDLIM2 PDS5A PDX1 PEA15 PEBP1 PEPD PER1 PER2 PEX10 PFDN1 PFKFB1 PFN1 PGAM2 PGAP3 PHACTR2 PHF1 PHF11 PHF21A PHKG1 PHLDA1 PHOX2A PHYH PIBF1 PIGG PIGR PIGT PIK3C2G PIK3R1 PITPNC1 PITX3 PIWIL1 PJA1 PKLR PKNOX2 PKP2 PLA2G2A PLA2G3 PLA2G4A PLA2G4C PLAAT4 PLAC8 PLBD1 PLCB4 PLCH2 PLEKHA1 PLEKHA6 PLEKHO1 PLIN3 PLK2 PLOD2 PLP2 PLPP1 PLPP2 PLS1 PLS3 PLSCR1 PLTP PMP2 PMS1 PNLIPRP1 PNLIPRP2 PNMA1 PNMA2 PNMA3 PNMA8A PNPLA3 POGLUT2 POLM POLR2B POLR2G POMC POMGNT1 PON2 POSTN POU3F1 POU3F2 POU6F2 PPA1 PPARA PPFIBP1 PPIB PPIC PPID PPM1A PPP1R16B PPP1R3C PPP1R8 PPP2R1A PPP2R2D PPP2R5C PPP2R5E PPP4R1 PPT1 PRAME PRB3 PRCP PRDM14 PRDX4 PRG2 PRKACB PRKCI PRKD2 PRKDC PRKX PRM2 PRODH PRODH2 PROM1 PROS1 PRPF19 PRPH PSG3 PSG4 PSIP1 PSMA4 PSMB10 PSMB2 PSMB8 PSMB9 PSMD1 PSMD10 PSME1 PSME2 PSMG2 PSTPIP2 PTDSS2 PTEN PTGER3 PTGES2 PTK2 PTMA PTPN11 PTPN12 PTPRC PTPRE PTPRF PTPRK PTPRN PTTG1IP PVALB PXMP2 PXMP4 PYCARD PYCR3 PYGL PYY QPCT R3HCC1 RAB11A RAB22A RAB27A RAB31 RAB3A RAB3GAP1 RAB3IL1 RAB8A RAC1 RAC2 RAC3 RAD21 RAI2 RALYL RAP2B RARA RARG RARRES1 RARS1 RASA1 RASSF2 RAX RB1 RBBP4 RBBP7 RBKS RBM10 RBM22 RBM7 RBPMS RCN1 RCVRN RDH16 RDH5 REG1A RENBP RFNG RFPL2 RFPL3 RFTN1 RFX2 RFX5 RGR RGS10 RHCG RHOA RHOQ RIDA RIGI RING1 RLBP1 RMI1 RNASE6 RNASET2 RNF126 RNF138 RNF19B RNF32 RNF34 RNF39 RNF44 RNF7 ROBO1 ROGDI RORA RORC RPA1 RPA2 RPAP3 RPGRIP1L RPIA RPL3L RPN2 RPS19 RRAS RRBP1 RSU1 RTN1 RTN3 RTP4 RUFY1 RUVBL1 RXRA RYK S100A10 S100A11 S100A13 S100A4 S100A6 S100A8 S100A9 S100PBP SACK1E SACS SAE1 SAMHD1 SARDH SART3 SAV1 SCARB2 SCFD1 SCGB1D1 SCRN1 SDCBP SDK2 SEC11A SEC16A SEC23IP SEC24C SEC61G SEC63 SELENBP1 SELL SEMA3B SEMA4A SEMA6B SEMA6C SENP2 SERBP1 SERINC3 SERPINA3 SERPINA6 SERPINB1 SERPINC1 SERPINE2 SERPING1 SERPINH1 SEZ6L SEZ6L2 SFXN1 SGCE SH3BGRL SH3BGRL3 SH3BP2 SH3GL1 SH3GLB1 SHBG SHC3 SHISAL1 SHQ1 SHTN1 SIGLEC8 SIRT2 SIRT3 SIVA1 SIX5 SKAP2 SLC12A6 SLC12A9 SLC13A2 SLC13A4 SLC16A7 SLC17A6 SLC18A1 SLC18A3 SLC19A2 SLC22A4 SLC25A10 SLC25A44 SLC26A1 SLC26A2 SLC26A6 SLC27A3 SLC27A5 SLC2A10 SLC2A4RG SLC2A5 SLC37A4 SLC39A6 SLC43A1 SLC6A4 SLC6A6 SLC7A4 SLC7A9 SLC9A5 SLC9D1 SLCO2A1 SLCO3A1 SLFN12 SLN SLPI SMAD1 SMAD2 SMARCA1 SMARCA5 SMARCD3 SMARCE1 SMC4 SMCHD1 SMPD3 SMPDL3A SMPDL3B SMYD2 SNAP23 SND1 SNRPD2 SNTA1 SNX10 SNX2 SNX3 SNX7 SOAT1 SOAT2 SOCS2 SOCS7 SOD2 SOX15 SOX21 SP110 SP3 SPA17 SPAG8 SPARC SPATA2L SPATS2 SPATS2L SPDL1 SPG11 SPHK2 SPINK4 SPINT2 SPON2 SPP1 SPRY1 SPTBN2 SPTBN4 SQOR SRGN SRI SRP54 SRPK2 SRPX SRY SSR1 SSR4 SSRP1 SSTR2 ST3GAL4 ST8SIA2 STAB1 STAG1 STAM STARD8 STAT1 STAT3 STC2 STK10 STK24 STK39 STRA6 STT3A STX2 STX6 SUCLG1 SULT1B1 SULT2B1 SUPT16H SWAP70 SYT11 TAC1 TAC3 TAF7 TAF7L TANK TAP1 TAPBP TARS1 TBC1D13 TBCB TBKBP1 TBL1X TBL1XR1 TCEAL4 TCF15 TCIRG1 TDRD7 TERF2 TERT TES TESC TEX15 TEX261 TFCP2 TFEB TFG TFPI2 TFPT TG TGFBI TGFBR3 TGM1 TGM5 THAP12 THBS2 THBS4 THOC1 THPO THRA THRB TIA1 TIMP1 TIPRL TKFC TKT TKTL1 TLCD3A TLR1 TLR2 TLR3 TLR7 TM4SF20 TM4SF5 TM9SF1 TM9SF2 TM9SF3 TMED10 TMED2 TMED9 TMEM123 TMEM184B TMEM43 TMEM45A TMEM47 TMEM50A TMEM50B TMEM87A TMPRSS6 TMSB10 TMX1 TNC TNFAIP8 TNFRSF10D TNFRSF11B TNFRSF17 TNFSF10 TNFSF18 TNMD TNN TNNC2 TNNT2 TNS1 TNS4 TOLLIP TOP2B TP53BP1 TP53TG5 TP73 TPBG TPD52L1 TPD52L2 TPM1 TPR TRAF3IP2 TRAM1 TRAM2 TRAPPC9 TREH TRIAP1 TRIM10 TRIM22 TRIM32 TRIM37 TRIM38 TRIM44 TRIM5 TRIM68 TRIP12 TRMT61A TRPM1 TRPM8 TRRAP TSC22D1 TSKU TSLIG3A TSN TSPAN1 TSPAN13 TSPAN3 TSPAN6 TSPO TUB TUBA1A TUBA1B TUBB TUBB6 TUG1 TULP1 TUSC3 TUT4 TUT7 TXLNA TXNDC9 TXNIP TXNRD2 TYROBP UBA1 UBA2 UBA6 UBE2E1 UBE2I UBE2J1 UBE2K UBE2L3 UBE2L6 UBE2Z UBOX5 UBQLN2 UBR5 UBTD1 UBXN4 UCHL1 UCHL3 UCP1 UGCG UNC13A UPB1 UPF2 UPF3B USO1 USP14 USP2 USP29 USP3 USP47 UTP6 VAMP2 VBP1 VCAM1 VCAN VCL VCP VEGFA VGLL4 VIM VPS13C VPS35 VPS45 VPS4B VRK2 VSIG4 VSX1 VTCN1 VWA5A VWF WARS1 WASHC4 WDR3 WEE1 WFDC2 WHR1 WIF1 WNT2 WWC1 XBP1 XDH XPO1 XPOT XRCC5 YARS2 YBX2 YEATS2 YLPM1 YME1L1 YOD1 YRDC YTHDF2 YWHAB YWHAH YWHAQ YWHAZ ZBTB32 ZC3H4 ZC3H7B ZCCHC10 ZDHHC13 ZER1 ZFC3H1 ZFYVE21 ZG16 ZGPAT ZMAT3 ZMYM4 ZNF146 ZNF16 ZNF200 ZNF207 ZNF22 ZNF267 ZNF331 ZNF358 ZNF423 ZNF444 ZNF574 ZNF623 ZNF638 ZNF646 ZNF688 ZNF76 ZNF771 ZNF839 ZNHIT6 ZP2 ZSCAN2 ZWILCH ZZZ3

Column: Table_1.XLSX-S_Table_4-Unnamed_0
Caption: change disease (MCD) were obtained from Nephroseq (https://www.nephroseq.org/) and PubMed and downloaded from GEO (**Supplementary Table 1**)  Click here for additional data file
Genes (2223): A2M AASS ABCA4 ABCC10 ABCC6 ABCC8 ABCG2 ABHD2 ABLIM1 ABTB2 ACAA1 ACACB ACADM ACBD4 ACKR1 ACOT11 ACOT13 ACOX2 ACRV1 ACSBG1 ACSL4 ACSL5 ACTA2 ACTB ACTG1 ACTN1 ACTR10 ACTR1A ACTR1B ACTR2 ACTR3 ACVR2B ADA2 ADAM10 ADAM17 ADAM8 ADAM9 ADAMTS1 ADAMTSL2 ADAMTSL3 ADAP1 ADAR ADGRG1 ADGRG6 ADGRL2 ADM2 ADNP ADRA1B ADRA2B ADRB2 ADSL AEBP1 AFM AGA AGFG1 AGPAT3 AGPS AGR2 AGXT AHCY AHR AIDA AIF1 AKAP11 AKAP12 AKAP3 AKAP9 AKR1B1 ALAD ALAS1 ALDH18A1 ALDH1A1 ALDH1L1 ALDH2 ALDH3A2 ALDH6A1 ALDOB ALK ALKBH1 ALOX5 ALOX5AP ALOXE3 ALPL ALPP ALS2CL AMMECR1 AMN AMOTL2 AMPH AMT ANK2 ANKMY2 ANKRD46 ANXA1 ANXA11 ANXA2 ANXA3 ANXA4 ANXA5 ANXA6 ANXA7 AOAH AP1S2 AP2B1 AP2M1 APBA1 APLP2 APOBEC2 APOC1 APOL1 APOM APP APPBP2 AQR ARAP2 ARB2A ARC AREL1 ARF4 ARFGAP3 ARFIP1 ARFIP2 ARG2 ARHGAP15 ARHGAP29 ARHGAP4 ARHGAP45 ARHGAP5 ARHGDIB ARHGEF10 ARHGEF16 ARHGEF18 ARHGEF4 ARID5A ARID5B ARL3 ARL4C ARL6IP5 ARPC1B ARPC2 ARPC5 ARSF ART3 ARTN ASB6 ASB9 ASCC1 ASCC3 ASCL3 ASF1A ASNS ASPA ASPHD1 ATAD2B ATF7 ATG5 ATIC ATOH1 ATP10B ATP10D ATP1A3 ATP2B2 ATP2B3 ATP2B4 ATP4B ATP6V0E1 ATP9A ATR ATRN ATRX ATXN2L AUH AURKC AVPI1 AVPR2 AZGP1 AZIN1 B2M B3GALT2 B4GALT5 BAG5 BAIAP2 BANF1 BAX BAZ1A BAZ2B BCAP31 BCL2 BCL2A1 BCL2L10 BCL7C BCLAF1 BDH2 BECN1 BEGAIN BHLHE41 BHMT BHMT2 BID BIRC3 BLNK BLTP1 BLVRA BMP7 BMPR1A BMS1 BMX BNIP2 BPHL BRD3 BRD7 BRD9 BRSK2 BST1 BST2 BTBD1 BTBD3 BTF3 BTG1 BTG2 BTG3 BTN3A2 BTN3A3 BTNL3 BUB3 BZW2 C1GALT1C1 C1QA C1QB C1R C1RL C1S C2 C2CD2 C3 C3AR1 CA2 CA8 CACNA1C CACNA1F CACNA1G CACNA1H CACNA1I CACNB1 CACNB2 CALCOCO1 CALCOCO2 CALCR CALCRL CALM2 CALML3 CALU CAMK2A CAMK2G CAMLG CAND1 CAP1 CAP2 CAPN2 CAPNS1 CAPRIN1 CAPZA1 CAPZB CASK CASP1 CASP3 CASP4 CASP6 CASP8 CASP8AP2 CAST CAV3 CAVIN3 CBFA2T2 CBLB CBX1 CBX3 CBX5 CBX6 CCDC106 CCDC15 CCDC28B CCDC90B CCDC91 CCL19 CCL21 CCL24 CCL4 CCL5 CCNA1 CCND2 CCS CCT2 CCT4 CCT5 CCT6A CCT6B CD14 CD163 CD164 CD177 CD2 CD24 CD247 CD2AP CD300A CD3D CD44 CD47 CD48 CD52 CD53 CD58 CD59 CD63 CD70 CD74 CD81 CD83 CDC123 CDC14A CDC25B CDC34 CDCP1 CDH3 CDH6 CDKL1 CDKN1B CDKN2C CDR2L CDX1 CDX2 CEL CELA2B CELSR3 CFAP45 CFB CFD CFH CFI CFP CHAC1 CHAD CHAF1B CHD2 CHD5 CHGA CHP2 CHPT1 CHRNA1 CHRNB2 CHST15 CHST7 CIDEB CIDEC CIRBP CISH CKAP2 CKAP4 CKM CLASP1 CLCN3 CLCN6 CLDN14 CLDN15 CLDN3 CLEC10A CLEC2B CLEC4M CLIC1 CLIC2 CLIP1 CLPTM1 CLU CMPK1 CMTM6 CNGB1 CNGB3 CNIH3 CNNM2 CNOT1 CNOT6 CNOT8 CNPY2 COG5 COL11A2 COL15A1 COL16A1 COL1A2 COL3A1 COL4A1 COL4A2 COL5A2 COL6A2 COL6A3 COL9A1 COMP COPB1 COPB2 COQ2 CORO1A CORO1C COX6A2 COX7A2 COXFA4L2 CPA3 CPD CPE CPNE6 CPSF4 CPVL CR1 CR2 CRABP1 CRAT CREB3L2 CREBL2 CREBZF CRELD2 CRIP1 CRLF1 CRLF3 CRMP1 CRTAP CRTC1 CRY2 CRYAA CRYBB3 CRYL1 CRYM CSF1R CSGALNACT1 CSHL1 CSK CSN3 CSNK1E CSNK1G3 CSPP1 CST1 CST6 CST7 CSTA CSTB CSTF3 CTAG2 CTCF CTH CTNNA1 CTNNA3 CTNNBIP1 CTNND1 CTRC CTSD CTSO CTSS CTSV CTSZ CUL2 CUL4A CUX2 CX3CR1 CXADR CXCL12 CXCL6 CXCL9 CXCR4 CYB5A CYB5R4 CYBB CYC1 CYFIP1 CYFIP2 CYP1A2 CYP27B1 CYP2A13 CYP3A4 CYP3A43 CYP4A11 CYP4F3 CYTH3 DAB2 DAO DAP3 DAPK1 DAPK2 DBN1 DBP DCAF8 DCK DCLK1 DCP2 DCTD DCTPP1 DCXR DDB2 DDC DDOST DDR1 DDX23 DDX25 DDX41 DDX42 DDX60 DECR2 DEK DENND1A DENND5B DENR DGKQ DHODH DHRS12 DHRS3 DHX15 DHX40 DIDO1 DIO1 DIO2 DIP2C DKC1 DKK3 DKKL1 DLD DLEC1 DLG2 DLG5 DLGAP2 DLX5 DNAH3 DNAI1 DNAI2 DNAJB5 DNAJC10 DNASE1 DNASE1L1 DNM1L DNMT1 DNMT3L DNTTIP2 DOCK1 DOCK2 DOCK5 DOK2 DOK3 DOP1A DPAGT1 DPEP3 DPF2 DPP6 DPY19L1 DPYS DPYSL2 DRD2 DRP2 DSC3 DSCAM DSE DSTN DTNB DTX4 DTYMK DUS4L DUSP12 DUSP22 DYNLL1 DYNLT1 DYRK2 DZIP3 E2F3 EAF2 EBP ECE1 ECHDC2 ECSIT ECT2 EDN3 EDNRB EEIG1 EFEMP1 EFHC1 EFHD1 EFNB2 EGF EGR4 EHBP1 EIF3B EIF3D EIF3J EIF4A3 EIF4E2 EIF4G2 EIF4G3 EIF5B ELAVL3 ELF1 ELF2 ELK1 ELL ELN ELOA2 EMG1 EML1 EMP3 EMX1 EN1 ENAH ENO3 ENPEP EPB41L2 EPHA7 EPHX2 EPM2A EPRS1 EPYC ERBB4 ERCC8 ERF ERGIC2 ESF1 ESRRA ESYT1 ETNPPL ETV7 EVI2A EVI2B EVX1 EXOC1 EXOC2 EXPH5 EXT1 EXTL1 EXTL2 EYA2 EZH2 EZR F11 F9 FAAH FABP1 FADS1 FADS3 FAIM FAM117A FAM131A FAM131B FAM13A FAM13B FAM163A FAM168B FAM20B FAM3A FAM76A FAM89B FANCL FARP1 FAS FAT1 FBN1 FBP1 FBRS FBXL5 FBXO21 FBXO40 FCER1A FCER1G FCGR2B FCHO1 FCHSD2 FCN1 FDPS FEV FGF13 FGF23 FGF3 FGF9 FGFBP1 FGFR2 FGFR4 FGL2 FHL1 FHL2 FIG4 FKBP11 FKBP3 FKBP6 FLI1 FLII FLNA FLRT1 FLRT2 FLRT3 FLT3LG FMO3 FMO4 FN1 FN3K FNBP1 FNDC8 FNTA FOSL1 FOXA2 FOXB1 FOXH1 FOXL1 FOXO4 FOXRED2 FRMPD1 FRY FRZB FSHB FSTL1 FTCD FUT4 FUT8 FUZ FXN FXR2 FXYD5 FYCO1 FYN FZD2 FZD5 FZD6 FZD7 FZD9 G0S2 G6PC1 GAB2 GABBR2 GABRA1 GABRR2 GAD1 GAL3ST1 GALC GALK1 GALNT1 GALNT7 GALR3 GAR1 GART GATA2 GATA4 GATM GBP2 GCA GCC2 GCDH GCK GEMIN7 GFPT1 GFRA4 GFUS GH1 GHR GHSR GIMAP4 GIMAP6 GIPR GJA8 GK GKN1 GLA GLI3 GLIPR1 GLRX5 GLS GLUL GLYAT GMDS GMFG GMPR GNA15 GNAI2 GNAI3 GNB1 GNB2 GNB3 GNG12 GNG7 GNL3 GNMT GNPAT GNPTAB GOLGA3 GOLGA4 GOLGB1 GORASP2 GP9 GPC3 GPC4 GPD1L GPER1 GPI GPM6B GPNMB GPR143 GPR15 GPR21 GPR3 GPR31 GPR37 GPRASP1 GPS1 GPT GPX1 GPX7 GREB1 GRHPR GRIK4 GRIN1 GRK5 GRM1 GRM2 GRM3 GRN GRPEL1 GSG1 GSTA1 GSTA3 GSTA4 GSTM5 GTF2A2 GTF2E1 GTF2H5 GTF3C3 GUCA1B GUCA2A GUCY1A1 GUCY1B1 GUK1 GULP1 GYG2 GYPA GYPC GYS2 GZMA GZMB GZMH GZMK H1-5 H2BC13 H2BC3 H3C11 H4C2 H4C4 HAAO HACD2 HADH HAGH HAO2 HAP1 HARS2 HBB HBQ1 HCK HCLS1 HDAC1 HDAC2 HDAC6 HDHD3 HEATR1 HECW1 HEMK1 HEXB HGFAC HHAT HIC2 HIF1A HIF3A HIPK3 HLA-A HLA-B HLA-C HLA-DMA HLA-DMB HLA-DPA1 HLA-DPB1 HLA-DQB1 HLA-DRA HLA-DRB1 HLA-E HLA-F HLA-G HMG20A HMGB3 HMGN3 HMGN4 HMGXB4 HNF4A HNF4G HNMT HNRNPA1 HNRNPA2B1 HNRNPAB HNRNPH3 HNRNPR HOMER2 HOMER3 HOXA4 HOXB1 HOXB6 HOXC13 HOXD1 HPD HPGD HPRT1 HR HRG HRH2 HRH3 HSBP1 HSD11B2 HSD17B14 HSD17B3 HSF1 HSF4 HSP90AB1 HSP90B1 HSPA1L HSPA5 HSPA9 HSPB8 HTATIP2 HTR1A HTR4 HTRA1 HYAL1 HYOU1 ICAM3 ICE1 ICE2 ICOSLG ID1 ID3 IDE IFI16 IFI30 IFI35 IFITM1 IFITM2 IFITM3 IFNAR2 IFNGR1 IFNGR2 IFRD1 IFT88 IGF1 IGFBP6 IGSF3 IGSF6 IKBKB IL10RA IL10RB IL13RA1 IL17A IL17RC IL18 IL1R1 IL1RAPL1 IL21 IL22 IL25 IL32 IL7 IMPDH2 INA INHA INO80D INPP4B INPP5A INPP5F INPP5J INSL5 INTS8 INTS9 IP6K2 IQGAP1 IRF8 IRF9 ISOC2 ITFG1 ITGA10 ITGA2B ITGAL ITGAM ITGAV ITGB2 ITGB3 ITGB6 ITGB8 ITIH3 ITM2C ITPA ITPKC ITSN1 JAG1 JARID2 JCAD JCHAIN JMJD4 JPT1 JRKL JTB KANK1 KARS1 KBTBD11 KBTBD2 KCNA4 KCNE1 KCNJ10 KCNQ4 KCTD12 KCTD13 KCTD2 KDELR1 KDELR2 KDELR3 KDM3B KDM5A KDM5B KHK KIAA0319 KIDINS220 KIF2A KIFAP3 KIR2DS4 KISS1 KL KLC2 KLF2 KLF9 KLHDC8A KLHL3 KLK1 KLK13 KLK14 KLK8 KLRB1 KMT5B KNG1 KPNA2 KPNB1 KRR1 KRT18 KRT19 KRT31 KRT34 KRT37 KRT4 KYAT1 LAGE3 LAMA3 LAMA5 LAMB1 LAMC1 LANCL1 LANCL2 LAPTM4A LAPTM4B LAPTM5 LASP1 LBR LCK LCN2 LCP1 LCP2 LDHA LEP LGALS1 LGALS3BP LGALS8 LGI1 LHFPL6 LHPP LIN7A LIPA LIPE LLGL1 LMF1 LMTK1 LMTK2 LONRF3 LOX LOXL1 LPA LPAR6 LPCAT1 LPGAT1 LPL LPXN LRIT1 LRPAP1 LRPPRC LRRC1 LRRC3 LRRC49 LRRC59 LRRTM2 LSM1 LSM7 LST1 LTB LTBP1 LTF LUC7L2 LUM LXN LY6E LY6G6D LY86 LY96 LYN LYPD1 LYZ M6PR MACF1 MACROD1 MACROH2A1 MAFK MAGED1 MAGI1 MAGI2 MALT1 MAN1B1 MAN2B1 MANF MANSC1 MAOA MAP2K1 MAP2K3 MAP3K10 MAP3K12 MAP3K5 MAP3K7 MAP4K4 MAP4K5 MAP7 MAPK1 MAPK8IP2 MAPK8IP3 MAPKAPK3 MAPRE1 MAPRE3 MAPT MARCKS MARCKSL1 MARCO MARF1 MASP2 MAST2 MATCAP2 MATR3 MB MBD4 MBOAT7 MBTPS2 MCAM MCM3 MCUB MCUR1 MDFI MDFIC ME1 MEAF6 MECP2 MED17 MED23 MED31 MED4 MEF2D MEIS2 MELTF MEP1B MEST METAP1 METTL1 MFAP1 MFGE8 MFNG MFSD1 MGAT4B MGLL MGP MID1 MINK1 MKRN1 MLLT3 MLX MMD MME MMP25 MMP7 MNDA MORN1 MPC1 MPG MPL MPP3 MPPED1 MPZL1 MRAS MRPL33 MRPL46 MRTFB MS4A4A MS4A5 MS4A6A MSH4 MSN MSRA MT3 MTERF4 MTF2 MTHFD2 MTHFR MTMR1 MTMR3 MTMR8 MTREX MTSS1 MTSS2 MUC1 MUC6 MUC7 MUSK MVP MXRA5 MYBPC3 MYCBP2 MYD88 MYH10 MYH14 MYL6 MYL7 MYO1D MYO1F MYO5C MYO7A MYOC MYOD1 MYOF MYOM2 MYOT MYOZ3 MYRIP N4BP2L1 NAB2 NAE1 NAGLU NAP1L1 NAP1L3 NAP1L4 NARS1 NAT10 NBEA NBN NCBP2 NCF2 NCK1 NCOA1 NCR1 NDN NDOR1 NDRG1 NDUFAB1 NDUFB1 NDUFC1 NDUFS1 NEBL NECAB3 NECAP2 NECTIN1 NEDD4L NEDD9 NEFM NEK9 NENF NEU1 NEU3 NEUROD4 NEUROD6 NFASC NFATC4 NHERF1 NHERF4 NHP2 NIBAN1 NID2 NIPBL NIPSNAP2 NKX2-5 NLGN3 NLGN4X NMI NMT2 NNMT NOCT NOL8 NOP10 NOTCH2 NOVA2 NOX1 NPC2 NPEPPS NPFF NPHP1 NPHS1 NPPA NPPC NPR3 NPTX1 NPY1R NQO2 NR0B2 NR1I2 NR1I3 NR2F2 NR3C2 NR6A1 NRL NRP1 NRXN1 NSF NSMAF NSUN5 NT5M NUAK1 NUCB1 NUCB2 NUCLEOLIN NUDT1 NUP107 NUP133 NUP155 NUP205 NUP37 NUP43 NUP85 NUP93 NXF1 NXN OBI1 OCA2 OCEL1 OCRL ODC1 OFD1 OGFOD2 OLFML2A OLFML2B OLR1 OMG ONECUT2 OPA1 OPRPN OR10J1 OR12D2 OR1D2 OR1G1 OR2F2 OR7C1 OSMR OSTF1 OVOL1 OXSR1 OXT P2RX2 P3H1 P4HA1 P4HB PABPC3 PAK2 PAK4 PALM PAM PANX1 PAOX PAPOLA PAPPA PAPSS1 PARD6A PARN PARP1 PARP12 PARP8 PARVA PAX3 PAXIP1 PBLD PC PCDH1 PCDHB1 PCIF1 PCK2 PCM1 PCMTD2 PCNT PCSK2 PCYT2 PDC PDCD1 PDCD4 PDCL PDE1B PDE4D PDE8A PDGFB PDIA2 PDIA3 PDIA4 PDIA5 PDIA6 PDK2 PDLIM1 PDLIM2 PDS5A PDX1 PEA15 PEBP1 PEPD PER1 PER2 PEX10 PEX19 PFDN1 PFKFB1 PFN1 PGAM2 PGAP1 PGAP3 PGF PHACTR2 PHF1 PHF11 PHF21A PHKG1 PHLDA1 PHLDA2 PHOX2A PHYH PHYHIP PIBF1 PIGG PIGR PIGT PIK3C2G PIK3R1 PIK3R4 PITPNC1 PITX3 PIWIL1 PJA1 PKLR PKNOX2 PKP2 PKP4 PLA2G2A PLA2G3 PLA2G4A PLA2G4C PLA2G7 PLAAT4 PLAC8 PLBD1 PLCB4 PLCE1 PLCH2 PLEKHA1 PLEKHA6 PLEKHO1 PLEKHO2 PLG PLIN3 PLK2 PLOD2 PLP2 PLPP1 PLPP2 PLS1 PLS3 PLSCR1 PLTP PMM2 PMP2 PMP22 PMS1 PNLIPRP1 PNLIPRP2 PNMA1 PNMA2 PNMA3 PNMA8A PNPLA3 POGLUT2 POGZ POLD3 POLD4 POLM POLR2B POLR2G POMC POMGNT1 PON2 POSTN POU3F1 POU3F2 POU6F2 PPA1 PPARA PPFIBP1 PPIB PPIC PPID PPM1A PPP1R16B PPP1R3C PPP1R8 PPP2R1A PPP2R2D PPP2R5C PPP2R5E PPP4R1 PPT1 PRAME PRB3 PRCP PRDM14 PRDX4 PRF1 PRG2 PRKACB PRKAR2B PRKCI PRKD2 PRKDC PRKG1 PRKX PRM2 PROCR PRODH PRODH2 PROM1 PROS1 PRPF19 PRPH PRSS23 PSG3 PSG4 PSIP1 PSMA4 PSMA7 PSMB10 PSMB2 PSMB4 PSMB8 PSMB9 PSMD1 PSMD10 PSME1 PSME2 PSMG2 PSTPIP2 PTCH1 PTDSS2 PTEN PTGER3 PTGES2 PTH1R PTK2 PTMA PTPN11 PTPN12 PTPN14 PTPN6 PTPRC PTPRCAP PTPRD PTPRE PTPRF PTPRK PTPRN PTPRO PTTG1IP PUM2 PVALB PXMP2 PXMP4 PYCARD PYCR3 PYGL PYY QPCT R3HCC1 R3HDM2 RAB11A RAB11FIP2 RAB22A RAB27A RAB31 RAB35 RAB3A RAB3GAP1 RAB3IL1 RAB8A RAC1 RAC2 RAC3 RAD21 RAI2 RALYL RAP2B RARA RARG RARRES1 RARS1 RASA1 RASSF2 RAX RB1 RBBP4 RBBP7 RBKS RBM10 RBM22 RBM7 RBPMS RCN1 RCVRN RDH16 RDH5 RDX REG1A RENBP RERE RETREG1 RFC1 RFC2 RFNG RFPL2 RFPL3 RFTN1 RFX2 RFX5 RGR RGS10 RGS19 RGS5 RHBDD3 RHCG RHOA RHOQ RIDA RIGI RING1 RLBP1 RMI1 RNASE6 RNASEH1 RNASET2 RNF126 RNF138 RNF19B RNF32 RNF34 RNF39 RNF44 RNF7 ROBO1 ROCK2 ROGDI RORA RORC RPA1 RPA2 RPAP3 RPGRIP1L RPIA RPL13 RPL27 RPL39L RPL3L RPN2 RPS19 RPS21 RPS6KA3 RPS6KB1 RPS9 RRAGB RRAS RRBP1 RSBN1 RSU1 RTN1 RTN3 RTP4 RUFY1 RUVBL1 RXRA RYK RYR3 S100A10 S100A11 S100A13 S100A4 S100A6 S100A8 S100A9 S100PBP SAC3D1 SACK1E SACS SAE1 SALL2 SAMHD1 SARDH SART3 SAV1 SAXO6 SCAPER SCARB2 SCFD1 SCGB1D1 SCRN1 SDCBP SDK2 SEC11A SEC16A SEC23IP SEC24C SEC31B SEC61B SEC61G SEC63 SEL1L SELENBP1 SELENOW SELL SEMA3B SEMA4A SEMA6B SEMA6C SENP2 SERBP1 SERINC3 SERPINA3 SERPINA6 SERPINB1 SERPINB9 SERPINC1 SERPINE2 SERPINF1 SERPING1 SERPINH1 SERPINI2 SEZ6L SEZ6L2 SFXN1 SGCE SH3BGRL SH3BGRL3 SH3BP2 SH3GL1 SH3GLB1 SHANK2 SHBG SHC1 SHC3 SHISAL1 SHQ1 SHTN1 SIGLEC8 SIRPA SIRT2 SIRT3 SIVA1 SIX5 SKAP2 SLA SLC11A1 SLC12A6 SLC12A9 SLC13A2 SLC13A4 SLC16A2 SLC16A5 SLC16A7 SLC17A6 SLC18A1 SLC18A3 SLC19A2 SLC1A6 SLC22A4 SLC25A10 SLC25A44 SLC26A1 SLC26A2 SLC26A4 SLC26A6 SLC27A2 SLC27A3 SLC27A5 SLC2A10 SLC2A2 SLC2A4RG SLC2A5 SLC37A4 SLC39A6 SLC43A1 SLC6A2 SLC6A4 SLC6A6 SLC7A4 SLC7A8 SLC7A9 SLC9A5 SLC9D1 SLCO2A1 SLCO3A1 SLFN12 SLN SLPI SMAD1 SMAD2 SMAD4 SMAGP SMARCA1 SMARCA2 SMARCA5 SMARCD2 SMARCD3 SMARCE1 SMC4 SMCHD1 SMPD3 SMPDL3A SMPDL3B SMYD2 SNAP23 SND1 SNN SNRPD2 SNTA1 SNX10 SNX2 SNX27 SNX3 SNX7 SOAT1 SOAT2 SOCS2 SOCS7 SOD2 SOS1 SOS2 SOX15 SOX21 SOX4 SP110 SP3 SPA17 SPAG8 SPARC SPATA2L SPATS2 SPATS2L SPDL1 SPG11 SPHK2 SPINK4 SPINT2 SPON2 SPP1 SPRY1 SPTAN1 SPTB SPTBN2 SPTBN4 SQOR SRGN SRI SRP54 SRPK2 SRPX SRY SSR1 SSR2 SSR4 SSRP1 SSTR2 ST13 ST3GAL4 ST8SIA2 STAB1 STAC STAG1 STAM STARD8 STAT1 STAT3 STC2 STK10 STK24 STK39 STK4 STOML1 STRA6 STS STT3A STX2 STX6 STX7 SUCLG1 SUCLG2 SULT1B1 SULT2B1 SUPT16H SWAP70 SYNE2 SYNM SYT11 TAC1 TAC3 TACC2 TAF7 TAF7L TAGLN TANK TAP1 TAPBP TARS1 TBC1D13 TBCB TBKBP1 TBL1X TBL1XR1 TCEAL4 TCF15 TCIRG1 TDRD7 TEAD4 TERF1 TERF2 TERT TES TESC TEX15 TEX261 TFCP2 TFEB TFG TFPI2 TFPT TG TGFBI TGFBR3 TGM1 TGM5 THAP12 THBS1 THBS2 THBS4 THOC1 THPO THRA THRB TIA1 TIMP1 TIPRL TKFC TKT TKTL1 TLCD3A TLE2 TLR1 TLR2 TLR3 TLR7 TM4SF20 TM4SF5 TM9SF1 TM9SF2 TM9SF3 TM9SF4 TMED10 TMED2 TMED9 TMEM123 TMEM184B TMEM43 TMEM45A TMEM47 TMEM50A TMEM50B TMEM87A TMPRSS6 TMSB10 TMX1 TNC TNF TNFAIP8 TNFRSF10D TNFRSF11B TNFRSF17 TNFRSF1B TNFRSF8 TNFSF10 TNFSF18 TNMD TNN TNNC2 TNNI1 TNNT2 TNS1 TNS2 TNS4 TOGARAM1 TOLLIP TOP2B TP53BP1 TP53TG5 TP73 TPBG TPD52 TPD52L1 TPD52L2 TPM1 TPR TRAF3IP2 TRAF3IP3 TRAM1 TRAM2 TRAPPC10 TRAPPC9 TREH TRIAP1 TRIM10 TRIM22 TRIM32 TRIM33 TRIM37 TRIM38 TRIM44 TRIM5 TRIM68 TRIP12 TRMT1 TRMT61A TRO TRPM1 TRPM8 TRRAP TSC22D1 TSC22D3 TSKU TSLIG3A TSN TSPAN1 TSPAN13 TSPAN3 TSPAN6 TSPO TSPYL4 TSPYL5 TSR1 TUB TUBA1A TUBA1B TUBA4A TUBB TUBB2B TUBB6 TUG1 TULP1 TUSC3 TUT4 TUT7 TWF2 TWIST1 TXLNA TXNDC9 TXNIP TXNRD2 TYROBP UBA1 UBA2 UBA6 UBE2E1 UBE2I UBE2J1 UBE2K UBE2L3 UBE2L6 UBE2Z UBFD1 UBL3 UBOX5 UBQLN2 UBR5 UBTD1 UBXN4 UCHL1 UCHL3 UCP1 UCP2 UGCG UNC13A UPB1 UPF2 UPF3B USO1 USP14 USP2 USP29 USP3 USP47 USP9X UTP6 VAMP2 VASH1 VBP1 VCAM1 VCAN VCL VCP VDAC1 VEGFA VEGFC VGLL4 VIM VPS13C VPS13D VPS26A VPS35 VPS45 VPS4B VPS52 VRK2 VSIG4 VSX1 VTCN1 VWA5A VWF WARS1 WASF3 WASHC4 WDFY3 WDR3 WEE1 WFDC2 WHR1 WIF1 WIPF1 WIPI1 WNT2 WNT5A WT1 WWC1 WWOX WWP1 WWTR1 XBP1 XDH XPO1 XPOT XRCC5 YARS2 YBX2 YEATS2 YLPM1 YME1L1 YOD1 YRDC YTHDF2 YWHAB YWHAH YWHAQ YWHAZ ZAP70 ZBTB32 ZC3H4 ZC3H7B ZCCHC10 ZDHHC13 ZDHHC3 ZER1 ZFC3H1 ZFP36L1 ZFP37 ZFYVE21 ZG16 ZGPAT ZKSCAN3 ZMAT3 ZMYM4 ZMYND11 ZNF124 ZNF146 ZNF16 ZNF200 ZNF207 ZNF22 ZNF267 ZNF331 ZNF358 ZNF423 ZNF443 ZNF444 ZNF451 ZNF574 ZNF609 ZNF623 ZNF638 ZNF646 ZNF688 ZNF76 ZNF771 ZNF804A ZNF839 ZNF91 ZNHIT6 ZP2 ZSCAN2 ZWILCH ZZZ3
